Paper: PMC12882157
Gene lists read by software from the paper's tables and supplementary files (Rummagene). Names were converted to human gene symbols, whatever the organism studied; row order is not kept.

Column: 12864_2025_Article_12486.nxml-Table_2-Gene
Genes (5): ACOT6 CDS1 GLYCTK ACSBG1 TFAP2B
